Paper: PMC12674260
Source: Rummagene, which extracts columns of genes from supplementary tables. Genes are given as human symbols even where the study used another organism, and not in the table's order.

Column: LABT_35_2427757.nxml-Table_1-Gene_name
Genes (10): BMP15 INSL3 BMAL1 CLOCK SLIT3 INHBA ZP2 CSNK1A1 KISS1 SIRT1
